Paper: PMC6592905 (part 3 of 5)
Source: Rummagene, which extracts columns of genes from supplementary tables. Genes are given as human symbols even where the study used another organism, and not in the table's order.

Column: 41598_2019_45047_MOESM4_ESM.xlsx-DE_gene_list-Unnamed_22
Caption: set of known genes involved in cardiogenesis and cardiomyocyte maturation, a PCA analysis (Table **S3**)  Table S3
Genes (1569): A2M, AAMDC, ABCC3, ABRACL, ACAD11, ACO1, ACOT7, ACOT9, ACSM3, ACTB, ACTG2, ACTN1, ACTN4, ACTR2, ACTR8, ADAM12, ADAM19, ADAM9, ADAMTS16, ADGRA2, ADGRF4, ADGRG6, ADM2, ADRA2C, ADRM1, AEN, AFAP1L2, AFP, AGPAT1, AGPAT2, AGRN, AGT, AHCTF1, AHR, AHSG, AIDA, AIFM2, AJM1, AK6, AKIRIN1, AKNA, AKR1A1, AKR1D1, ALB, ALDH1B1, ALDH1L2, ALG1, ALG3, ALKBH4, ALKBH6, ALYREF, AMBP, AMN, ANG, ANKLE2, ANKRD1, ANKRD18B, ANKRD29, ANKRD39, ANKRD52, ANO6, ANO9, ANXA1, ANXA11, ANXA2, ANXA5, ANXA9, AP1S1, AP1S3, AP2A2, AP2M1, AP2S1, AP5B1, APEH, APELA, APOA1, APOA2, APOB, APOC1, APOE, APOL6, APOM, APRT, AREG, ARFGAP3, ARFIP2, ARG1, ARG2, ARHGAP22, ARHGAP8, ARHGDIA, ARHGEF16, ARHGEF40, ARHGEF5, ARID3A, ARL16, ARL2, ARL4D, ARL6IP4, ARMC7, ARPC1B, ARPC2, ARPC3, ARSL, ASB1, ASCC2, ASGR1, ASGR2, ASL, ASNS, ASPHD1, ASS1, ATAD3A, ATAD3C, ATF3, ATF4, ATF5, ATF6B, ATG16L1, ATG4D, ATG9A, ATOSB, ATP13A1, ATP2B2, ATP6AP2, ATP7B, ATXN2L, AUP1, AURKAIP1, AXIN1, B3GAT3, B3GNT7, B4GALT1, B4GALT2, BAIAP2L1, BAK1, BANF1, BAP1, BAX, BAZ1B, BBC3, BCAS1, BCAS4, BCKDHA, BCL3, BCL9L, BCR, BDKRB1, BDKRB2, BEND6, BICDL1, BID, BIN1, BLTP2, BMP1, BMP6, BMP8B, BOK, BPHL, BRD2, BRD7, BRI3, BRMS1, BTBD10, BUD23, BUD31, C12orf43, C12orf75, C19orf25, C19orf33, C19orf53, C1S, C1orf122, C1orf210, C2orf72, C3, C5, C6orf132, CACNG4, CACTIN, CADM4, CALD1, CALR, CAMK2G, CAMTA2, CAP1, CAPN1, CAPN2, CAPNS1, CAPZA1, CARD10, CARD11, CARD19, CARS1, CASK, CASP10, CASP6, CAVIN1, CC2D1B, CCDC137, CCDC142, CCDC50, CCDC6, CCN1, CCN2, CCNYL1, CCT7, CCT8, CCZ1, CCZ1B, CD151, CD276, CDC42EP1, CDC42EP2, CDCP1, CDH24, CDK2AP2, CDK7, CDKN1A, CDKN2B, CDV3, CEACAM1, CEBPA, CELSR3, CEP170B, CER1, CERS5, CFB, CGA, CGN, CHAC1, CHCHD5, CHCHD6, CHDH, CHLSN, CHMP4A, CHMP7, CHPF, CHPF2, CHST13, CHST9, CIAO1, CIB1, CLASRP, CLCN3, CLDN1, CLDN19, CLDN23, CLDN7, CLEC16A, CLIC1, CLIP1, CLN3, CLN8, CLPP, CLTA, CLTB, CLTRN, CLU, CNN2, CNOT12, CNOT7, CNPY2, COA8, COL12A1, COL1A1, COL4A1, COL5A1, COPA, COPE, COPG1, COPS6, CORO1B, CORO2A, COX11, CP, CPN1, CPPED1, CPQ, CRB3, CREB3, CREB3L1, CREB3L2, CRIM1, CRK, CRTC2, CRYBB2, CRYBG2, CRYZ, CSF1, CSNK1A1, CSPP1, CSRNP1, CST3, CTBP1, CTBS, CTDP1, CTH, CTIF, CTSA, CTSB, CTSD, CTSH, CTTN, CUEDC1, CX3CL1, CXCL1, CXCL16, CXCL6, CXXC5, CYB561D2, CYB5R2, CYB5R4, CYBC1, CYP2S1, CYP3A5, DAD1, DAP, DCBLD1, DCTN5, DDA1, DDI2, DDIT3, DDRGK1, DDX19B, DDX27, DDX47, DDX49, DDX54, DEF8, DENND2B, DERA, DESI1, DFFA, DGCR6L, DHRS2, DHRS7, DHRS7B, DHRSX, DIABLO, DIPK1B, DMAP1, DMTN, DNAJB11, DNAJB6, DNAJC22, DNAJC7, DNASE2, DOCK11, DOCK8, DOHH, DPAGT1, DPF2, DPP3, DPP9, DRAM1, DRAP1, DRG1, DSC3, DSG2, DTX3L, DUSP1, DUSP9, DYNC2I2, DYNLT3, EBNA1BP2, EBP, ECE1, ECHS1, EDEM1, EDF1, EDN1, EEF1A1, EEF1B2, EEF1D, EFEMP1, EFHD2, EGLN2, EHD1, EHD2, EIF1, EIF1AX, EIF2AK3, EIF2AK4, EIF2S2, EIF3B, EIF3E, EIF3G, EIF3I, EIF4E2, EIF4EBP1, EIF4EBP3, EIF5A, EIF5AL1, EIF6, ELF1, ELF4, ELL3, ELOVL1, EMC3, EMG1, ENDOD1, ENPP1, ENTPD4, EPHA1, EPHA2, EPHB4, EPN1, EPO, EPS8L1, EPS8L2, ERG28, ERRFI1, ERVH48-1, ESPN, ESRP2, ESYT1, EXOC3L4, EXOSC10, EXOSC4, EXOSC6, F10, F12, F2, F2R, F2RL1, FAAP24, FABP5, FADD, FAF2, FAHD1, FAHD2B, FAM114A1, FAM120A, FAM133B, FAM3C, FAM50A, FANCF, FARP1, FARSA, FASTKD4, FBLIM1, FBLN5, FBN1, FBXL16, FBXL18, FBXO2, FBXO6, FBXW5, FCHSD1, FCSK, FDX2, FDXR, FEM1A, FGA, FGD3, FGFR3, FGFR4, FHL3, FILIP1L, FKBP10, FKBP14, FKBP2, FLII, FLNA, FLNB, FN1, FNBP1, FOSL1, FOSL2, FOXA3, FSCN1, FSTL3, FTCD, FTL, FUOM, FURIN, FXYD5, FYB2, FYRD1, FZD2, GABARAP, GABARAPL1, GABRP, GADD45A, GADD45B, GADD45GIP1, GAL, GALK1, GALNT10, GALNT6, GAN, GANAB, GARS1, GATAD1, GATAD2A, GATB, GBF1, GCC1, GCKR, GCLM, GCNT4, GDF15, GDF6, GDPD5, GEMIN2, GFER, GFPT1, GGCX, GIPC1, GLB1, GLDC, GLIPR1, GLIPR2, GLIS3, GLRX, GLTP, GLYATL1, GMIP, GMPPA, GNAZ, GNB1, GNB5, GNG10, GNL2, GNL3, GNPTAB, GOLGA2, GOLGA5, GOLGA6L10, GOLT1A, GOLT1B, GPC6, GPHRA, GPR143, GPRC5A, GPRC5C, GPX1, GPX2, GPX4, GPX8, GRAMD1A, GRB7, GRK6, GRWD1, GSDMD, GSDME, GSK3A, GSS, GSTO1, GSTP1, GTF3C5, GTPBP2, GTPBP4, H1-2, HAPLN3, HAS1, HAUS2, HAUS7, HAX1, HBE1, HCFC1R1, HELZ2, HERPUD2, HES4, HEXB, HGS, HHIPL1, HIGD1A, HKDC1, HLA-C, HLA-E, HM13, HMGCL, HMOX1, HNMT, HNRNPC, HOGA1, HOOK3, HPN, HPSE, HPX, HSD17B11, HSP90AB1, HSP90B1, HSPA5, HSPBP1, HSPD1, HYOU1, ICAM3, IDH1, IER3, IFFO2, IFI6, IFNAR2, IFNGR2, IGF2BP1, IGFBP7, IKBIP, IL10RB, IL11, IL17RA, IL18, IL18BP, IL23A, IL32, IL6ST, ILRUN, IMP4, INAVA, INHBE, IQGAP1, IRAK4, IRF1, IRF3, ISG15, ISG20, ITGA1, ITGA11, ITGA3, ITGA5, ITGB6, ITGB8, ITPA, ITPKC, ITPR3, JADE1, JDP2, JOSD1, JUNB, JUP, KANK4, KCNE4, KCNK6, KCTD11, KCTD17, KCTD20, KDELR1, KDELR2, KDF1, KIAA0319L, KIAA0930, KIAA1143, KIF12, KIFC3, KLC2, KLHL27, KLHL5, KLK6, KMT5A, KPNA6, KRAS, KRT15, KRT18, KRT19, KRT7, KRT8, KRTCAP3, KYNU, L1CAM, L1TD1, LAD1, LAMA5, LAMC1, LAMC2, LAMTOR4, LASP1, LCN15, LEMD2, LHFPL4, LIF, LIMA1, LIMK1, LIMK2, LIMS1, LIN28A, LIPH, LLGL2, LLPH, LMCD1, LMTK3, LOC102724159, LOC102724200, LOX, LOXL1, LOXL4, LPCAT1, LPGAT1, LPP, LRG1, LRP1, LRP10, LRRC1, LRRC32, LRRC42, LRRC59, LRRC8E, LSM1, LSM4, LSR, LTB, LUM, LURAP1L, LYPLA2, LZTS3, MAD1L1, MAFF, MAMDC2, MAN2A1, MAN2B2, MAP1LC3B, MAP2K2, MAP3K11, MAPK6, MARVELD1, MARVELD3, MAVS, MDM2, MED11, MED8, MEIS3, MELTF, METTL2A, METTL2B, MEX3D, MFAP5, MFGE8, MGAT1, MICAL1, MICALL1, MIX23, MLX, MLXIPL, MMADHC, MME, MMP14, MMP24, MMP24OS, MMP25, MMP9, MOCOS, MOGS, MON1B, MORC4, MORF4L1, MPDU1, MPG, MPHOSPH6, MRPL23, MRPL43, MRPL52, MRPL54, MRPS11, MRPS12, MRPS17, MRPS18A, MRPS2, MRPS26, MRTFA, MRTO4, MST1, MTCL1, MTFP1, MTHFD1L, MTHFD2, MTLN, MUC3A, MUL1, MYADM, MYDGF, MYH9, MYL12A, MYL12B, MYO1C, MYO1D, MYO3A, MYO5B, MYO9B, MYOF, MZT2A, MZT2B, NAA10, NAA50, NABP1, NACC1, NACC2, NADSYN1, NAGLU, NAPG, NBPF20, NCKAP5L, NCLN, NCOA7, NDUFA13, NDUFA5, NDUFAF2, NDUFAF8, NDUFB4, NDUFC1, NDUFS5, NDUFS8, NDUFV2, NECTIN2, NEK5, NEK8, NEU1, NFKBIB, NFKBIL1, NFYA, NGF, NHEJ1, NHERF1, NHSL3, NIBAN1, NINJ1, NIPAL4, NIPSNAP1, NKIRAS2, NME1, NME2, NME6, NMT1, NMT2, NNAT, NNMT, NOC2L, NOL12, NOL6, NOL7, NOL9, NOM1, NOMO1, NOP14, NOP56, NOSIP, NOX4, NPC1, NPFFR1, NPIPB2, NPM1, NPW, NQO1, NSMF, NSUN2, NTMT1, NTN4, NUAK1, NUAK2, NUB1, NUDC, NUDCD3, NUMBL, NUTF2, OGFOD1, OGFR, OGFRL1, OLFM2, OPTN, ORAI2, ORMDL2, OSTC, OSTF1, OTUB1, OTUD5, P2RX4, P3H1, P3H3, P4HB, PACS1, PAH, PAIP1, PALS2, PAPPA, PAPSS2, PARVA, PAWR, PBX2, PCDH10, PCDHA1, PCDHA12, PCK2, PCNX3, PCSK7, PCYOX1, PDE9A, PDGFA, PDGFB, PDIA3, PDIA4, PDIA5, PDLIM2, PDLIM4, PDXK, PDZK1, PECR, PELO, PFDN6, PFN1, PGAM1, PGAM5, PGM2L1, PGM3, PGPEP1, PGRMC2, PHC1, PHETA1, PHGDH, PHKG2, PHLDA2, PHLDA3, PHLDB3, PID1, PIEZO1, PIGT, PIK3C2A, PIK3R2, PILRB, PITPNM1, PKHD1, PKP3, PLA2G12B, PLBD2, PLCB3, PLCD3, PLEKHB2, PLEKHG6, PLEKHJ1, PLEKHM1, PLIN3, PLK3, PLLP, PLOD3, PLS3, PLSCR3, PLXNB1, PMAIP1, PMEPA1, PMPCA, PNP, PNPLA3, PNPLA6, POLD4, POLR2E, POLR2J, POLR2L, POMP, PON2, POP7, POU2AF3, PPFIBP1, PPFIBP2, PPIB, PPIL1, PPP1R13L, PPP1R14B, PPP1R15A, PPP1R21, PPP1R26, PPP4R4, PPRC1, PRAF2, PRAG1, PRELID1, PRKAG1, PRKCD, PRKD2, PRMT1, PROC, PROM1, PRPF19, PRPF4, PRR13, PRR15, PRR5, PRRG2, PRRG4, PRSS1, PRSS2, PRSS23, PRSS53, PRSS8, PSAT1, PSMB2, PSMB3, PSMB7, PSMC1, PSMD10, PSMD12, PSMD2, PSMD3, PSMD4, PSMD8, PSMD9, PSME2, PSME4, PTAFR, PTBP3, PTGES2, PTK2, PTMA, PTP4A1, PTPMT1, PTPN14, PTPRF, PUM3, PVR, PXDC1, PYCR1, QPCTL, QSOX1, RAB11FIP1, RAB11FIP4, RAB11FIP5, RAB17, RAB1A, RAB1B, RAB2A, RAB31, RAB32, RAB34, RAB37, RAB5C, RAB5IF, RAB6A, RAB9A, RABAC1, RABEPK, RABL6, RAC1, RAC3, RACK1, RAD23B, RAD9A, RAI14, RALY, RANBP1, RAP1B, RAP1GAP, RASEF, RASGEF1A, RASSF7, RBBP5, RBM47, RBP4, RCC1, RCC1L, RCC2, RCN1, RELB, REP15, RER1, REXO2, REXO4, RFC2, RFT1, RGL3, RGS1, RGS14, RGS3, RHBDD2, RHBDF2, RHOB, RHOC, RHOF, RHPN2, RIN3, RIPK1, RMC1, RMDN3, RMND1, RNASEH1, RND1, RND3, RNF128, RNF170, RNPEP, RPL10, RPL10A, RPL11, RPL12, RPL13A, RPL14, RPL17, RPL18A, RPL19, RPL21, RPL23, RPL23A, RPL24, RPL26, RPL26L1, RPL27, RPL29, RPL3, RPL31, RPL32, RPL35, RPL36, RPL36A, RPL36AL, RPL38, RPL4, RPL41, RPL5, RPL6, RPL7, RPL7A, RPL7L1, RPL8, RPL9, RPLP0, RPLP1, RPN2, RPRD1A, RPS10, RPS11, RPS12, RPS14, RPS15, RPS17, RPS18, RPS19BP1, RPS2, RPS20, RPS23, RPS25, RPS26, RPS27, RPS27L, RPS28, RPS3A, RPS4Y1, RPS6KA1, RPS6KA3, RPS6KA4, RPS6KB2, RPS7, RPS8, RPS9, RPSA, RRAS2, RRBP1, RRM2B, RRP36, RRP7A, RRS1, RUNX1, S100A10, S100A11, S100A13, S100A14, S100A6, S1PR5, SACK1G, SALL2, SAMD8, SAR1A, SARNP, SARS1, SBDS, SBF1, SBNO2, SBSPON, SCAMP4, SCARB2, SCARF2, SCG2, SDC1, SDC2, SDC4, SDF2L1, SDF4, SDHC, SDSL, SEC22B, SEC24A, SEC61A1, SEC61B, SEC61G, SELENOF, SELENOM, SELENOS, SELENOT, SEMA4G, SEMA7A, SEPTIN11, SERPINA1, SERPINA11, SERPINA5, SERPINE1, SERPINF2, SERPING1, SERPINH1, SERTAD1, SET, SETD1A, SEZ6L2, SF3A2, SF3A3, SF3B2, SFXN3, SGMS2, SH2B3, SH2D3A, SH2D4A, SH3BGRL3, SH3BP5, SH3D19, SH3GL1, SH3RF1, SHC1, SHISA9, SHLD2, SHMT2, SHROOM1, SIL1, SIRT7, SKI, SLC10A3, SLC12A4, SLC15A1, SLC15A2, SLC17A9, SLC19A3, SLC1A1, SLC1A3, SLC1A5, SLC22A3, SLC23A1, SLC2A14, SLC2A3, SLC2A6, SLC2A8, SLC31A1, SLC35B2, SLC35B4, SLC35E1, SLC35F2, SLC38A1, SLC38A5, SLC39A1, SLC39A14, SLC39A5, SLC39A7, SLC39A9, SLC3A2, SLC43A1, SLC44A3, SLC45A3, SLC46A1, SLC4A11, SLC50A1, SLC52A2, SLC66A1, SLC67A1, SLC67A2, SLC6A9, SLC7A1, SLC7A4, SLC7A5, SLC7A6, SLC7A7, SLC9D1, SLX9, SMARCD2, SMC5, SMG1, SMOX, SMPD4, SMS, SMTN, SMURF1, SNAP23, SNAPC4, SNF8, SNRPA1, SNRPC, SNRPD3, SNRPF, SNTB1, SNTB2, SNUPN, SNX17, SNX2, SNX33, SOAT2, SOD3, SORBS3, SP140L, SPARC, SPATA6L, SPECC1, SPHK2, SPINT1, SPOCD1, SPON2, SPR, SPRING1, SPSB1, SPSB2, SPTBN2, SQSTM1, SRC, SRCAP, SRGAP2C, SRM, SRP14, SRPRA, SSH3, SSR1, SSR4, SSU72, ST13, ST3GAL5, STAP2, STAT1, STAT3, STAT4, STIP1, STK38L, STOML2, STRADB, STRBP, STT3A, STX3, STXBP2, STXBP6, SUGT1, SULT1A2, SUMF2, SUMO1, SUMO2, SURF2, SWAP70, SWI5, SYAP1, SYMPK, SYNJ2, SYNPO, SYS1, SYT10, SZRD1, TAF13, TAGLN, TAGLN2, TALDO1, TAPBP, TARS1, TBC1D22A, TBC1D2B, TBCA, TBCC, TBL1Y, TC2N, TCAF1, TCEA1, TCF7, TCIM, TCOF1, TDG, TECPR1, TECR, TENT5B, TEP1, TES, TF, TFE3, TFPI2, TGFB1, TGFBI, TGOLN2, THBS1, THOC3, THOC5, THOP1, TICAM1, TIGAR, TIMCC, TIMM10, TIMM13, TIMM44, TIMM50, TIMM8A, TIMM8B, TIMP1, TINAGL1, TJP3, TKT, TLK2, TM4SF1, TM7SF3, TMA7, TMBIM1, TMC4, TMC6, TMED3, TMED5, TMED7, TMED9, TMEM11, TMEM115, TMEM132A, TMEM141, TMEM179B, TMEM183A, TMEM184A, TMEM205, TMEM208, TMEM214, TMEM222, TMEM254, TMEM267, TMEM37, TMEM82, TMEM87B, TMEM88, TMEM9, TMEM92, TMF1, TMSB10, TMSB4X, TMX2, TNC, TNFAIP1, TNFRSF10A, TNFRSF12A, TNFRSF1A, TNFRSF21, TNNT1, TOLLIP, TOP1MT, TOR3A, TOX4, TP53I13, TPM3, TPM4, TPRG1L, TPST1, TPT1, TRABD, TRABD2A, TRAF4, TRAF7, TRAM1, TRIB3, TRIM25, TRIM26, TRIM56, TRIM6, TRIM65, TRMT10B, TRNP1, TRPC4AP, TRPV4, TSEN54, TSLIG3A, TSPAN13, TSPAN14, TTR, TUBA1C, TUBB3, TUBB6, TUFT1, TWF1, TWF2, TXLNA, TXNDC12, TYRO3, TYW1, UBA52, UBASH3B, UBC, UBE2J1, UBE2J2, UBE2K, UBTD1, UBXN2A, UCHL1, UGCG, UNC119, UNC45A, UPK3A, UPP1, UQCRB, UQCRC1, USO1, USP12, UTP14A, UXS1, VAMP8, VARS1, VASN, VASP, VAT1, VCF1, VDAC1, VGF, VGLL3, VIL1, VKORC1, VMP1, VOPP1, VPS25, VPS29, VTCN1, VTI1B, VTN, VWA1, WARS1, WDR1, WDR43, WDR46, WDR74, WSB2, WTIP, WWC1, XBP1, XIAP, XKR8, XPOT, XRCC6, YARS1, YBX1, YBX3, YDJC, YES1, YIF1A, YIF1B, YIPF1, YIPF2, YIPF5, YRDC, YTHDF1, YWHAB, YWHAZ, ZC3H12A, ZDHHC24, ZDHHC9, ZFAND2A, ZFHX2, ZFP36, ZFP42, ZFPL1, ZKSCAN1, ZNF106, ZNF394, ZNF408, ZNF430, ZNF469, ZNF562, ZNF587, ZNF592, ZNF593, ZNF600, ZNF622, ZNF641, ZNF668, ZNF669, ZNF672, ZNF697, ZNF706, ZNF714, ZNF773, ZNF791, ZNHIT1, ZNRD2, ZSWIM8, ZUP1, ZYX

Column: 41598_2019_45047_MOESM4_ESM.xlsx-PCA_3D_and_2D_D0_-D20-Unnamed_2
Caption: set of known genes involved in cardiogenesis and cardiomyocyte maturation, a PCA analysis (Table **S3**)  Table S3
Genes (254): ACAA1, ACADM, ACAT1, ACO2, ACSL1, ACTA2, ACTC1, ACTN2, ADAM10, ADRB1, ADRB2, AKAP6, ALDOA, ANGPT1, APC, ATP2A2, AXIN1, AXIN2, BCL9, BIN1, BMP1, BMP2, BMP4, BMP5, BMP7, CACNA1C, CACNA1D, CACNA1G, CACNA1H, CACNA1I, CAMK2B, CASQ2, CAV3, CCND1, CCND2, CCNL1, CD34, CD36, CDH1, CDH2, CDH5, CDKN2A, CDX2, CEBPA, CEBPB, CKMT2, CNN1, COL1A1, COL3A1, CPT1B, CS, CTNNB1, CXXC4, CYP2J2, DACT1, DACT3, DCN, DDR2, DKK1, DKK3, DVL1, ENO3, EOMES, ETV2, FABP3, FGF10, FGF2, FGF4, FGF8, FGFR2, FGFR3, FH, FOXC1, FOXF1, FRZB, FXYD1, FZD1, FZD2, FZD4, FZD6, FZD7, FZD8, G6PD, GATA4, GATA5, GATA6, GDF15, GJA1, GJA5, GJD3, GPC2, GPI, GSC, GSK3B, HADHA, HADHB, HAND2, HCN1, HCN2, HCN4, HES1, HEY1, HK1, HK2, HMGA1, HOXB2, HSP90AA1, IDH3A, IGF2BP2, INHBA, IRX3, IRX5, ISL1, ITGA3, ITPR3, JPH2, JUN, KCNA4, KCNA5, KCND2, KCND3, KCNH2, KCNJ12, KCNJ2, KCNJ3, KCNJ4, KCNJ5, KCNQ1, KDR, LDHA, LEF1, LIN28B, MAPK1, MDH2, ME1, MEF2C, MEIS1, MEIS2, MESP1, MESP2, MIXL1, MPC1, MPC2, MSX1, MYC, MYH11, MYH6, MYH7, MYH7B, MYL2, MYL3, MYL4, MYL7, MYLK3, MYOM2, MYOZ2, NKD1, NKX2-5, NODAL, NOG, NOTCH1, NOTCH3, NPPA, NPPB, NRP1, OGDH, PBX3, PDGFRA, PDHA1, PECAM1, PFKM, PGAM2, PGK1, PGM1, PITX2, PKM, PLN, PPARA, PPARG, PPARGC1A, PPP3CC, PRICKLE1, PRKACA, PRKD1, PYGO1, RARB, RB1, RBM20, ROR2, RRAS, RUNX1T1, RXRA, RYR2, SCN1A, SCN2A, SCN4A, SCN5A, SDHA, SFRP1, SFRP2, SFRP5, SLC25A20, SLC27A1, SLC27A6, SLC2A1, SLC2A3, SLC2A4, SLC8A1, SMAD1, SMAD2, SMAD3, SMAD5, SMAD6, SMAD7, SNAI1, SNAI2, SOX17, SUCLG1, TALDO1, TBX5, TCAP, TCF4, TCF7, TCF7L2, TFAM, TGFB2, TKT, TMEM88, TNNC1, TNNI1, TNNI3, TNNI3K, TNNT2, TP53, TPI1, TRDN, VCAM1, VEGFA, VEGFB, VEGFC, VIM, WNT10B, WNT11, WNT2, WNT2B, WNT3A, WNT4, WNT5A, WNT5B, WNT8A, ZBTB16, ZEB2, ZFPM1, ZNF503

Column: 41598_2019_45047_MOESM4_ESM.xlsx-HeatMap_-_D5_3D_vs_2D_-_up-Unnamed_2
Caption: set of known genes involved in cardiogenesis and cardiomyocyte maturation, a PCA analysis (Table **S3**)  Table S3
Genes (26): ACTC1, ATP1B2, CACNA1D, CACNG6, CREB5, DHRS3, DSP, KCNA5, KCNH2, MB, MEF2C, MICAL2, MYH6, PLN, PPP1R1A, PPP2R5A, PROX1, RYR2, SLC8A1, SMYD1, SOX4, TBX5, TGFB2, TNNI1, TNNT2, XIRP1

Column: 41598_2019_45047_MOESM4_ESM.xlsx-HeatMap_-_D9_3D_vs_2D_-_up-Unnamed_2
Caption: set of known genes involved in cardiogenesis and cardiomyocyte maturation, a PCA analysis (Table **S3**)  Table S3
Genes (10): ACTC1, ANK2, CACNA1C, CACNA1G, CACNA2D1, DES, GJA5, KCNA5, MYL6, SCN3B

Column: 41598_2019_45047_MOESM4_ESM.xlsx-HeatMap_-_D20_3D_vs_2D-Unnamed_3
Caption: set of known genes involved in cardiogenesis and cardiomyocyte maturation, a PCA analysis (Table **S3**)  Table S3
Genes (40): ACVRL1, APOLD1, ATP1A2, ATP1B2, AXIN2, CACNA1G, CACNA2D2, CACNB2, CALCRL, CD34, CDH5, CHRM3, COL12A1, COL1A1, COL4A1, COL5A1, ECSCR, ENG, FBLN5, FLT4, FN1, GJA4, GJA5, GNAO1, KCNJ11, KDR, KIT, LAMA5, LUM, MB, MMRN2, MYOM1, P2RX1, PDE4B, PECAM1, PTCH1, TIE1, TMEM100, VTN, ZEB1

Column: 41598_2019_45047_MOESM3_ESM.xlsx-DE_gene_list-Unnamed_1
Caption: > 2 and adjusted p-value < 0.05 of 3D-D0 versus 2D-D0 comparison. See Table **S2**  Table S2
Genes (1271): AAGAB, AASDH, ABHD2, ACAD10, ACADS, ACADSB, ACAP2, ACBD5, ACIN1, ACSS2, ACTN3, ACTR1B, ACVR1B, ADA2, ADAMTS20, ADAMTS6, ADD1, ADD3, ADGRL3, ADGRV1, AEBP2, AFF4, AFTPH, AGO3, AHI1, AHRR, AKAP10, AKAP13, AKAP9, ALDH18A1, ALDOC, ALG10B, ANAPC5, ANK3, ANKRA2, ANKRD10, ANKRD12, ANKRD26, ANKRD37, ANO9, AP1S2, APBB3, APLP2, APOLD1, APOOL, ARB2A, ARFGEF1, ARGLU1, ARHGAP19, ARHGEF10, ARHGEF2, ARHGEF9, ARID1A, ARL5B, ARL8A, ARLN, ARMCX3, ARMCX5, ARNT, ARRDC3, ASH1L, ASPM, ATAD2B, ATAD5, ATF2, ATF6, ATF7IP, ATG16L2, ATM, ATP10B, ATP11A, ATP1B2, ATP2B4, ATP2C1, ATP6V0A1, ATP8A1, ATP9B, ATR, ATRAID, ATRX, ATXN1, AVL9, AXIN2, B3GALNT2, B3GALT5, B3GALT6, B4GALT6, BAG6, BARD1, BBC3, BBS2, BCL2L11, BCL6, BCL9, BCLAF3, BHLHE41, BIRC6, BKGD, BLTP1, BMF, BMP2K, BNC2, BNIP3, BNIP3L, BPNT2, BRD10, BRICD5, BRWD1, BTAF1, BTG2, BUB1B, BUB3, C12orf76, C17orf75, C18orf54, C1RL, C5orf24, C9orf72, CA14, CA3, CABIN1, CACFD1, CACNA1C, CACNA2D1, CACNB2, CADM2, CAMK2N1, CAMKK2, CAMTA1, CAPG, CAPN11, CAPN2, CAPRIN2, CAPZB, CASD1, CASK, CASKIN1, CASP9, CAT, CBFA2T2, CBL, CBLL1, CBX2, CBX5, CCDC150, CCDC171, CCDC191, CCDC57, CCDC92, CCND2, CCNG1, CCNG2, CCNL1, CCNL2, CCNT2, CD1D, CD300A, CD46, CD9, CDA, CDC23, CDC25C, CDC42BPA, CDCA8, CDH1, CDK17, CDK19, CDS1, CELF1, CELF2, CELSR3, CENATAC, CENPF, CEP128, CEP164, CEP170, CEP192, CEP250, CEP290, CEP350, CEP44, CEP95, CEP97, CFAP251, CFAP263, CFAP96, CFDP1, CFLAR, CHD2, CHD3, CHD6, CHD9, CHEK2, CHMP5, CIAO3, CIRBP, CIT, CKAP5, CLASP1, CLASP2, CLCN5, CLCN6, CLDN1, CLDN3, CLDND2, CLEC2D, CLIP3, CLOCK, CLSTN1, CLTC, CLYBL, CMTR1, CNNM4, CNOT6, CNPPD1, CNPY1, COG8, COL16A1, COL24A1, COL27A1, COL4A2, COL4A5, COL4A6, COL6A1, COL7A1, COLGALT1, COPB1, COQ5, COX6B2, COX7A2L, CPD, CPSF6, CRABP1, CREB5, CREBRF, CREBZF, CRELD1, CROCC, CRY1, CRYM, CRYZL1, CSMD2, CSPG5, CSRNP3, CTSK, CUEDC2, CUL7, CUX1, CXCR4, CYP26A1, CYP27A1, DAPK3, DARS1, DAZAP2, DCAF1, DCAF11, DCAF5, DCLK1, DCTN4, DDB2, DDHD1, DDIT4, DDX17, DDX25, DDX39B, DDX3Y, DDX6, DDX60, DENND11, DENND4B, DENND5A, DENND6A, DGCR8, DGKH, DLG1, DLG4, DLL1, DLL3, DMWD, DMXL1, DMXL2, DNAAF10, DNAAF9, DNAH11, DNAH5, DNAJB4, DNAJC16, DNAJC6, DNHD1, DNPH1, DOCK7, DOP1A, DOT1L, DPH6, DPP10, DPP8, DPY19L4, DPYSL3, DSP, DST, DTL, DTNA, DTX3, DUOX2, DUSP16, DUSP8, DVL3, DYNC1H1, DYNC2I1, DYNLT1, DZIP3, EBLN2, ECT2, EDA2R, EDEM1, EDNRB, EDRF1, EFHC1, EFNA3, EGLN1, EGR1, EIF1B, EIF4A2, EIF4ENIF1, EIF4H, ELAPOR2, ELAVL1, ELAVL2, ELF2, ELK4, ELL, ELMOD2, ELOVL5, ENO1, ENO2, ENTPD1, ENTPD5, EPB41L5, EPC1, EPC2, EPG5, EPHB1, EPHB3, EPPK1, ERBIN, ERGIC1, ERMARD, ERO1A, ESPN, ESRRB, ESYT2, ETNK1, ETS2, ETV5, EXD3, F11R, FAM13A, FAM162A, FAM167B, FAM168A, FAM171B, FAM184A, FAM216A, FAM219A, FAM222B, FANCA, FANCL, FANCM, FANK1, FAR1, FASN, FAT1, FAT3, FAXDC2, FBN3, FBXL17, FBXL20, FBXO21, FBXO30, FBXO38, FBXO46, FEM1B, FGFR1, FGGY, FHIP2A, FLVCR1, FNBP4, FNDC3B, FNIP1, FOS, FOSB, FOXO3, FOXO6, FRAS1, FREM2, FUT9, FYN, FZD3, GAA, GABPB1, GABRA3, GABRE, GALC, GALNT11, GALNT17, GARNL3, GBE1, GCA, GCC2, GCHFR, GCNT2, GIGYF1, GIT2, GLB1L3, GLCCI1, GLG1, GLI2, GNS, GOLGA1, GOLGA8A, GOLGA8B, GOLGB1, GPATCH2L, GPBP1, GPC2, GPC6, GPCPD1, GPI, GPR137C, GPR160, GPR173, GPSM2, GRAMD2A, GRB7, GRID2, GRIP2, GRIPAP1, GSAP, GSDMB, GSE1, GSTA4, GSTO2, GTF2E2, GUCA1A, GXYLT1, H4C3, HACD3, HBP1, HDAC4, HDAC9, HDHD5, HECTD4, HECW2, HELZ, HELZ2, HEPH, HERC2, HERC4, HES1, HGSNAT, HHEX, HIC2, HIVEP1, HIVEP2, HJURP, HLA-DQB1, HMBOX1, HMG20A, HMGA2, HMGB2, HMGCL, HNRNPA0, HOOK2, HP1BP3, HPN, HPS4, HS6ST2, HSD17B11, HSPA13, HSPA1A, HTR2C, HYI, ICE2, ID2, IDS, IFI16, IFITM1, IFT52, IGDCC4, IGF1R, IGF2R, IGFBP2, IGFBP5, IGSF1, IGSF3, IGSF5, IGSF8, IKZF4, IL17RD, INCENP, INO80D, INPP5D, INTS2, INTS6, IQGAP3, IRAG1, IRF2BPL, ISLR2, ITGA2B, JAG1, JAK1, JMY, JPH3, JRK, JUN, JUND, KANSL1, KAT2A, KAT6A, KAT7, KATNAL1, KBTBD2, KCNJ2, KCNMB4, KCNQ2, KCNT2, KCTD18, KCTD7, KDM2A, KDM2B, KDM3A, KDM3B, KDM4A, KDM4B, KDM4C, KDM5B, KDM5C, KDM5D, KDM6B, KDM7A, KDR, KHDRBS2, KHNYN, KIF18B, KIF1B, KIF20A, KIF2C, KIF5B, KIF5C, KIFAP3, KLC1, KLF6, KLHDC10, KLHDC9, KLHL15, KLHL17, KLHL24, KLHL28, KLHL3, KLHL36, KLHL4, KLHL9, KMT2A, KMT2C, KMT2D, KMT2E, KMT5C, KNL1, KNTC1, KPNA5, KSR1, KSR2, L3MBTL1, L3MBTL3, LAMA1, LAMC1, LAMP2, LARGE1, LARP4B, LARP7, LCOR, LCORL, LDB1, LDHA, LEMD1, LEPR, LETMD1, LGALS1, LGI4, LLGL1, LMBRD2, LOX, LOXL2, LPAR6, LPIN1, LPIN3, LRBA, LRIG1, LTA4H, LTBP1, LY75, MACROH2A1, MACROH2A2, MADCAM1, MAGED1, MAGEL2, MAGI2, MAML3, MAN2A1, MAP2K6, MAP3K2, MAP3K7, MAP7, MAPK1, MAPK13, MAPKAPK2, MAPT, MARCHF6, MARCHF7, MARF1, MAST4, MATCAP1, MAU2, MB, MBD2, MBNL3, MCF2L, MCL1, MDC1, MDM4, MED23, MEGF10, MEIOB, MFSD2B, MFSD8, MGST3, MIB1, MIGA2, MKI67, MKRN1, MLH3, MLLT10, MN1, MOB3B, MON2, MPI, MSI2, MSL1, MSRB2, MSS51, MTMR3, MTR, MVP, MXD3, MXI1, MYBL1, MYCBP2, MYCBPAP, MYEF2, MYLIP, MYMX, MYO15B, MYO6, MYO9A, N4BP1, NAALADL1, NALF1, NAP1L2, NBAS, NBEA, NBPF12, NCOA2, NDRG1, NDRG4, NEDD1, NEDD4L, NEFL, NEFM, NEIL1, NEK7, NEK9, NELL1, NEO1, NES, NEURL1B, NEXMIF, NF1, NFS1, NFXL1, NGLY1, NHLH2, NHLRC2, NHLRC3, NIPA1, NIPSNAP2, NISCH, NKTR, NOL3, NOTCH1, NR2C2, NRBP1, NRN1, NRXN1, NRXN3, NSD2, NTM, NUFIP2, NUMB, NUP210, OARD1, OBSCN, OCRL, ODF2, OGA, OGT, OLIG1, ONECUT1, OSBPL1A, OTUD1, OTUD3, OXSR1, P3H2, P4HA1, P4HA2, PABIR2, PAFAH1B1, PAK1, PAK2, PAN2, PAN3, PANK3, PAPOLG, PAQR6, PAQR8, PATJ, PATL1, PAXBP1, PBK, PBX1, PBX3, PCBP1, PCCA, PCDHB14, PCDHB16, PCDHB2, PCDHB9, PCID2, PCMTD1, PCNX1, PCNX2, PCYOX1L, PDCD6, PDE8A, PDK1, PDK3, PEAK1, PELI1, PEX11B, PEX39, PFKFB4, PFKL, PFN2, PGAP1, PGGHG, PGK1, PGM1, PHC3, PHF11, PHF6, PHIP, PHKA2, PHLDA1, PHLPP2, PHYH, PIAS2, PIAS3, PIGL, PIK3CD, PIK3IP1, PIP4K2A, PIR, PITPNA, PJA2, PKD1, PKD1L2, PKM, PKN2, PLAG1, PLCB1, PLCG1, PLCG2, PLEKHA1, PLEKHA5, PLEKHH1, PLEKHH2, PLOD2, PLXDC2, PMAIP1, PMFBP1, PMS1, PNKP, PNMA6A, PNMA6F, PNRC1, POGZ, POLI, POLQ, POLR1H, POLR3GL, POR, POU3F1, POU6F2, PPFIA4, PPP1R12B, PPP1R1B, PPP1R3E, PPP1R9A, PPP2CB, PPP3CA, PREPL, PREX2, PRKAA2, PRKAR1A, PRKDC, PROCA1, PRPF40B, PRR15L, PRR4, PRRC2A, PRRG3, PRRT2, PRSS35, PSAP, PTAR1, PTBP2, PTER, PTGFRN, PTGR3, PTK7, PTPN1, PTPN23, PTPN4, PTPN5, PTPRS, PTPRZ1, PTTG1, PUM2, PWWP2A, PWWP3A, PYDC1, R3HDM2, RAB12, RAB18, RAB25, RAB28, RAB2B, RAB3IP, RAB5B, RAB6B, RABGAP1, RABL2A, RACGAP1, RAD52, RALGPS1, RANBP2, RANBP6, RAP1GAP2, RAPH1, RASA1, RASA2, RASAL2, RBBP7, RBM12B, RBM15, RBM26, RBM33, RBM4, RBM5, RBM6, RBMX, RBPJ, RBPMS, RC3H2, RCCD1, RCOR3, REC8, REPS1, REX1BD, RFFL, RFPL2, RFX7, RGP1, RGS16, RHBDF1, RHOA, RHOB, RHOH, RHOQ, RHOU, RICTOR, RIMKLB, RIPK4, RIPOR3, RMI2, RNF19A, RNF213, RNF24, RNF38, RNPEPL1, RO60, ROBO2, RORA, RPA1, RPS6KA3, RREB1, RSBN1, RSKR, RTL8A, RTN1, RTTN, RUFY1, RUMY3, RYK, RYR1, S100PBP, SACK1D, SACM1L, SAMD13, SBF2, SCAF8, SCAI, SCAPER, SCG5, SCN8A, SCNN1A, SCNN1D, SCPEP1, SCRN2, SCYL3, SDCBP, SDR39U1, SEC14L1, SEC24B, SEC31A, SEC31B, SECISBP2, SELENOP, SENP7, SEPTIN6, SEPTIN9, SERF2, SESN3, SETD2, SETD5, SETDB1, SEZ6L, SFT2D2, SGK1, SH2D3C, SH3BGRL3, SH3PXD2A, SHANK2, SHC2, SHPRH, SIDT2, SIN3A, SIPA1L1, SIRT1, SLC16A12, SLC16A3, SLC22A23, SLC22A5, SLC25A36, SLC25A37, SLC25A40, SLC2A13, SLC30A1, SLC35A5, SLC35D2, SLC39A13, SLC4A7, SLC4A8, SLC52A3, SLC5A3, SLC66A3, SLC67A1, SLC8A2, SLC9A7, SLCO1A2, SLIT2, SMAD2, SMAD5, SMCHD1, SMG7, SMIM14, SNAPC3, SNCB, SND1, SNTA1, SNTG2, SNX13, SNX14, SNX4, SOCS7, SORCS3, SORL1, SOS1, SOS2, SOX4, SOX9, SP1, SP5, SPACA6, SPAG4, SPATA6, SPEN, SPG11, SPG21, SPIDR, SPIN4, SPINK5, SPINT2, SPRY3, SPTAN1, SPTBN1, SRGAP1, SRP54, SRRM2, SS18L1, SSBP2, SSC4D, SSPN, SSTR1, ST6GAL1, STARD9, STAT2, STEAP2, STX16, STX6, STXBP1, SUCO, SUGP2, SULF1, SULT4A1, SUN1, SUN2, SVIL, SYNDIG1L, SYNE2, SYNJ1, TAC3, TAF12, TANC2, TAOK1, TAPT1, TARBP1, TAS2R4, TASOR, TBC1D32, TBC1D5, TBC1D9B, TBCD, TBL1XR1, TBL2, TCAIM, TCERG1, TCF12, TCFL5, TCHP, TENM1, TENT4B, TEP1, TEPSIN, TERF2, TESMIN, TET2, TGIF2, THAP4, THAP6, TIA1, TIAL1, TICRR, TJP2, TLE4, TM2D1, TM2D3, TMCC1, TMCC2, TMED4, TMEM132B, TMEM144, TMEM145, TMEM165, TMEM178B, TMEM230, TMEM42, TMEM45A, TMEM68, TMEM80, TMEM87B, TMEM94, TMTC2, TMTC4, TNFRSF10B, TNKS, TNKS2, TNRC6A, TNRC6B, TNRC6C, TOGARAM1, TOP2A, TOP2B, TOX, TOX3, TP53INP1, TPD52, TPD52L1, TPP1, TRAF5, TRAM2, TRANK1, TRAPPC3, TRERF1, TRIM38, TRIM4, TRIM44, TRIM59, TRIM66, TRIO, TRIQK, TRMT1L, TSC22D3, TSGA10IP, TSHZ3, TSPOAP1, TSPYL5, TTC14, TTC17, TTC39B, TTC9, TTLL6, TUG1, TULP4, TXNIP, UBA6, UBE2C, UBE2E2, UBE2H, UBE2R2, UBE3B, UBR1, UBR3, UBR4, UHMK1, ULK3, UPK1A, USP34, USP37, USP53, USP54, UTF1, UVSSA, VAMP2, VASH1, VASH2, VIPAS39, VIPR2, VMA21, VMA22, VPS13A, VPS13B, VPS13C, VPS35L, VWA5A, VWDE, WASF1, WDFY3, WDR19, WDR26, WDR27, WDR54, WDR86, WDR90, WEE1, WNK3, WRN, WSB1, WSCD1, WTAP, WWTR1, XKR4, XKR6, XRN1, XRRA1, YEATS2, YPEL1, YPEL2, YTHDF3, YWHAG, ZBBX, ZBED6, ZBTB10, ZBTB18, ZBTB20, ZBTB25, ZBTB33, ZBTB37, ZBTB4, ZBTB41, ZBTB5, ZC3H11A, ZC3H6, ZCCHC14, ZCCHC3, ZCCHC8, ZDBF2, ZDHHC11, ZDHHC13, ZDHHC14, ZDHHC21, ZFAND3, ZFHX4, ZFP62, ZFR2, ZFYVE16, ZGRF1, ZIC2, ZIC5, ZKSCAN8, ZMAT1, ZMAT3, ZMYM2, ZMYM3, ZNF148, ZNF154, ZNF18, ZNF217, ZNF236, ZNF25, ZNF254, ZNF275, ZNF280C, ZNF333, ZNF334, ZNF395, ZNF445, ZNF493, ZNF516, ZNF518A, ZNF518B, ZNF519, ZNF548, ZNF550, ZNF557, ZNF577, ZNF608, ZNF638, ZNF654, ZNF678, ZNF682, ZNF711, ZNF730, ZNF738, ZNF772, ZNF827, ZNF839, ZNF92, ZSCAN30, ZSCAN9, ZSWIM6, ZZZ3
